Paper: PMC8167576
Source: Rummagene, which extracts columns of genes from supplementary tables. Genes are given as human symbols even where the study used another organism, and not in the table's order.

Column: proteomes-09-00019.nxml--Frequency_of_FLT3_Co-Occurrent_Mutated_Genes
Caption: in a cohort of 1540 AML patients enrolled in three independent clinical trials. In **Table 1**  List of FLT3 associated genetic alterations identified in 1540 acute myeloid leukemia (AML) patients, as reported by Papaemmanuil et al. [9]GeneNPM1DNMT3ATET2NRASRUNX1WT1CEBPAMLLIDH1IDH2PTPN11RAD21SFRS2MYCASXL1CBLEZH2KRASPHF6KITGATA2SF3B1MLL2TP53U2AF1NF1ZRSR2
Genes (26): ASXL1 CBL CEBPA DNMT3A EZH2 GATA2 IDH1 IDH2 KIT KMT2A KRAS MYC NF1 NPM1 NRAS PHF6 PTPN11 RAD21 RUNX1 SF3B1 SRSF2 TET2 TP53 U2AF1 WT1 ZRSR2
